Source: Rummagene, which extracts columns of genes from supplementary tables. Genes are given as human symbols even where the study used another organism, and not in the table's order.

Genes (20): DRD2, PTGS1, GABRA5, SLC6A3, NR3C1, DRD3, OPRK1, DRD4, OPRD1, CYP19A1, CHRM1, ADORA2A, GSK3B, HTR2A, AR, SLC6A4, GABRA1, P2RX7, CHRM2, OPRM1
Column: dddt-18-2617.nxml-Table_2-Target

Paper: PMC11217142
